Gene lists read by software from the paper's tables and supplementary files (Rummagene). Names were converted to human gene symbols, whatever the organism studied; row order is not kept.

Genes (564): GPR155, GCLC, PTCRA, TGFBI, OMG, ZNF248, CMIP, QRICH2, GLIS2, SIT1, ERRFI1, PBXIP1, TAMALIN, PLA2G10, PLA2G4B, INTS3, CCDC9B, GRAMD4, TMEM161A, PCP2, GPR171, ZBED2, H3C4, ITGAX, CST7, PHACTR1, ABCC2, HPD, FGF17, NIBAN3, LDLRAP1, H2AC8, NCR2, H4C8, SLC25A37, ATP8B4, H3C10, TNFRSF18, SPIN2A, ZSCAN22, CLDN23, TMEM201, RAP1GAP2, IL16, ANXA1, C1QTNF6, TIGD5, RXRA, KREMEN2, FAHD2B, G0S2, ABCA2, RNF44, DBP, PRELID3A, KIT, H2AC13, PRKCB, TNFSF8, CA11, TIMP2, FBXO39, TIPE3, AKAP12, PLAUR, TPM2, IL17RC, PLD3, PDLIM2, SEL1L3, ICAM4, RRAS, AKR1C2, CYP1B1, YJEFN3, SDK2, TSHZ1, CHST15, PLSCR2, YPEL3, KYAT1, ZNF607, ITGAM, TTLL1, OGG1, IL1B, TSC22D3, F13A1, MFNG, FADS2, ABHD15, TMC8, SNURF, ZNF573, SPOCK2, H2AC15, PNPLA6, CTU1, CNR2, MTFMT, ATP6V1E2, ENO2, AMZ1, TM7SF2, CEACAM21, NFATC4, H2BC9, CCDC34, FKBP4, CHEK2, NRCAM, MAST3, FBXO15, NCAPG, DRC2, MTSS2, AMPD2, C2orf81, DUOX1, H1-6, FES, H2BC5, SMIM35, FGD1, LRP1, EEF1AKMT3, OSGEPL1, AJM1, SLA, SEMA4B, GLI1, CHCHD6, H4C16, TACC3, KBTBD6, PC, HSPH1, PDK3, SALL2, PRR29, ICAM2, ACSS2, BIK, RCBTB2, FADS1, HSPA6, TREML1, BFSP2, PLVAP, NDRG3, TNFRSF21, ENTPD1, CUX2, FAM43A, GNG7, AKAP3, ADARB1, TRPV1, RGS14, ACP5, BRD3OS, PDGFB, COL26A1, C2orf92, GZMH, SLC23A3, SLC25A23, HDAC5, RPP25L, NQO1, GPR35, GPR68, MRPS26, TAS2R4, VSIR, MS4A14, RNF125, EPB41L1, NID2, ADPRHL1, KRT5, CBX8, THBS1, PODXL2, DNAH6, ZSCAN18, IL27RA, CRTAM, PPP1R13L, LY86, AMT, LAT2, NIPSNAP1, FAM177B, LAMB2, CPLANE2, PRSS53, C1orf159, MYOM1, RELT, CD180, CCNF, PTPRCAP, KMT5C, CYP2U1, TBC1D10C, SLC20A1, CLIC3, FAM220A, FAM78A, DACH1, RASGRP2, C1orf74, LDLRAD2, SYNPO2, ZNF74, HSPB1, TMC6, LAT, IL21R, NPTX1, LIPG, SERPINF2, PLEKHA6, PLCXD2, OBSCN, TG, ZNF132, KAT2A, CYP19A1, MYCBPAP, SPINT1, DPPA3, MNS1, NPFFR1, ZNF221, CFAP44, CALHM2, TTYH2, CFAP251, CPEB1, CP, MAMDC4, EEPD1, ZNF284, SLC27A5, EPHA2, FCHO1, SLC37A2, MYH7B, PRKCZ, C5, GAMT, SH3RF3, MS4A1, ABCC5, LYG1, SMAD9, FBXW10, ANKRD55, C12orf75, IGIP, TMOD2, CYP1A1, ZFP30, CAMKK1, PCED1A, EFCAB13, HYAL3, LIME1, CDH23, RAB20, TRIM16, NNAT, SHF, CDC42EP4, TMEM8B, GPC2, COL7A1, FBXW10B, VCAN, PROX2, TPCN1, NCMAP, MS4A6A, TBC1D5, RCC1, DNM1, UBASH3A, KLHL24, IL40, TNNI2, ANKRD24, PRRG2, TNNI1, NLRC3, SPATC1, P4HA2, SPON2, EPHX1, PNKD, PTPN22, LRRC24, SNCG, SYTL1, GPR174, TJP3, C19orf38, DSP, ARRB1, BRI3BP, LAIR1, CXCR3, LRRC45, RAB7B, GSDMB, ZMYND10, PLD4, H2BC15, SULT1A3, URAD, TXLNB, ZNF652, XYLT2, ANO8, PDLIM7, ASB2, ZNF862, TMPRSS3, CFAP70, DTX1, ACSF2, CDCA3, APLP1, H2AC6, MYO1F, BNIPL, HES6, HSF4, DISP1, SLC25A34, BLK, LAMB3, POLR1G, ABHD8, EGR2, TMEM80, PLCB4, CEP295NL, INSM1, H3C12, NTHL1, SLC13A4, PEX6, LIN7B, LAIR2, PLOD1, TMEM42, HSPG2, ZKSCAN3, NUP210, RIDA, SNAI3, ABCA7, PIK3IP1, MROH6, WDR54, DHRS4L2, GIPR, JAZF1, SLC2A5, TMT1A, GNA11, CREB3L1, TRAF3IP3, CKLF-CMTM1, ITGA10, CLU, BOLA1, ABHD11, CCDC121, NT5DC3, HADH, DSCAML1, ANKDD1B, ZC3H12B, C12orf57, SIGLEC10, ITGB2, EIF2AK4, SOWAHD, GSTM3, LMNTD2, ZNF485, KCNIP2, F2R, ZNF630, RGS18, FZD2, H2AC7, SCN3B, HMOX1, TBC1D2, DPYD, GPAM, CD3E, DISP2, SLC3A1, PLCXD1, IRF2BP2, RNF223, TMEM176B, CABLES1, STX1B, SORL1, SPNS3, ALDOC, KCTD12, GPR18, AKR7A2, GSTM2, ICA1, LY9, ZDHHC11, AVIL, TSPAN4, FPGT, YPEL4, ADCK5, SYCP3, STARD5, NUDT16, MEF2B, IMPA2, CD300A, SLC6A12, MKI67, TMEM132D, H4C12, TMEM107, ZNF793, DFFB, BAIAP2, PPM1L, CKLF, C10orf105, DERL3, PCYOX1, XYLT1, ADA2, HSPA4L, S100PBP, KBTBD7, MIB2, TTC3, FOXD4L1, POU2F2, TMEM81, ZMYM1, ACSS1, NOTCH4, RHOV, RAD52, SLC26A11, TMEM156, THRA, TP53I13, CERK, P2RY14, THAP8, TMEFF1, PALD1, KIAA1671, TBXAS1, BTLA, DNMT3L, MIMS2, MMP7, PLXNA4, SMOC1, SUFU, FAM234B, VASH1, TTC24, TNFRSF13B, PITPNC1, SNRPN, PPP1R3B, ATP8B3, CYP2S1, MYBPH, POMK, TGM5, SYNJ2, CUBN, BMP10, CXCR6, CCR2, GEM, CD300LB, H2AC17, H2AC25, GAS7, PPP2R5B, ABLIM1, CFAP53, ARMH1, MYBL1, HIP1, SCARA5, AHNAK2, GCHFR, LYL1, H4C5, GNB1L, FBF1, FCRL5, MST1, AOC1, CAMK1, AHRR, CLEC18B, CCL17, BRICD5, ZC4H2, SLC12A8, GUCY2D, DDIT4, PSTPIP2, B4GAT1, RSPH1, TLR6, NIPAL1, SLC9A3, PAIP2B, NUAK2, AFMID, CBLB, CNPY3, JAML, ITGB7, YPEL2, MBOAT7, JMJD7-PLA2G4B, SLC4A3, FBXL20, ALPK2, CCDC144A, ZMIZ1, TSKS, RASAL1, CELSR1, RUNX1, C16orf86, SLC26A1, FRS3, GAL3ST4, TFAP4, LPCAT4, COL1A1, SIPA1L3, DHRS13, GPR146, H2AC11
Column: mmc2.xlsx-39_5_CpG-A_VS_37_CpG-A_Up-Table_S1_Comparison_of_pDCs_under_febrile_39_5_C_and_normothermic_37_C_conditions_related_to_Figure_2

Genes (432): IL1RN, B3GNT7, UAP1, NMB, SLC41A1, CADM1, CD2, DNAH12, CD69, FHL3, TAFA2, GBP5, NR5A2, NEXN, DRAM1, B3GNT2, ZNF804A, GK, APOL6, IFNE, PLEKHG6, CXorf65, IL18RAP, ZNF219, PNOC, SYCP2L, NID1, LRRC3, DESI1, OTUD7A, CFAP45, INTS12, TNFSF4, PDE4B, C4B, BAG1, ADAMTSL4, ARHGEF35, HMSD, CAVIN2, CSRP2, RGS13, IFNA16, LAX1, CISH, SH2D4A, LAMA3, MYO10, SCPEP1, FKBP1B, OASL, SERPINB1, ZNF618, RIGI, KLHDC7B, ADPRM, IFNA1, PRRX1, KHK, KIAA0040, GJD3, ZNF365, IFNA13, CCR4, ACTN1, ALDH1L2, CLECL1, APOL3, CXCL11, CRB2, CHAF1B, MTHFD1L, PIM2, MYC, GPR34, DDR2, MACROD2, ICA1L, AIM2, ELOVL2, DHRS3, TENM2, RNF144A, CACNA1A, SLC1A3, CSGALNACT1, FNBP1L, ANK3, GBP4, APOBEC3B, HERC6, SIPA1L2, BET1, TRIM36, FAM171B, NEDD9, CCDC149, FSTL1, ASAH2, NSUN7, RAB15, IFNA10, EFNB2, ZBTB32, DLGAP3, TNFSF15, PEX3, RUSC1, TMEM237, MFSD2B, SLC43A3, TJP2, CCL4, SCYL2, NUDT14, KAZN, XBP1, GIMAP6, PRG2, HIF1A, NCEH1, GOLGA6L4, GJA4, LCLAT1, IFITM1, S100A16, GBP1, IL12A, DKK1, TMEM106A, SERPINB8, FAM13A, NCF2, BRIP1, CGN, TTC38, TNF, OPTN, CCL3L3, IFNA8, TNFSF10, DRC12, RUMY2, FAM47E-STBD1, CDK14, NEU4, CLIC5, FUOM, IL36G, IFNA7, VASH2, XIRP1, CCND2, PARPBP, IFNA5, SECTM1, TNFAIP6, ZBTB42, GINS4, KDM4D, ULBP1, GNG11, MAP7, LRCOL1, AFAP1, SLFN12L, CCDC80, HGF, RNF144B, TAL1, TCF7L2, EXT1, USP18, SPRY1, RSAD2, PTGER3, NACAD, PLSCR1, C8orf48, C4BPB, GMPR, SHFL, HOMER1, GCH1, MYO1B, TASL, P2RX2, C1orf21, PMCH, HERC5, EPHA4, IGFBP4, GPHN, RTCB, LILRB5, PAQR8, SPAG6, IFNA17, STX11, KIF14, CDC42BPA, ARHGAP11B, KLF9, PFKP, SPRY3, GET4, CDC42EP3, C1orf198, STBD1, PI4K2B, TSPAN13, CKB, CXCL10, MNDA, DPH6, PHKA1, PCTP, PPP2R3A, ARHGEF5, NTN1, IFNA21, F2RL3, TRANK1, PDCD1, DENND2C, ERMN, KYAT3, ENDOD1, GBP2, DEPDC4, EPB41L5, TBX21, DHRS12, ENC1, MMP13, WARS1, MGAM2, L2HGDH, CDK5R1, SLC9C2, CXCL13, TUBA4A, MTMR11, ANO5, INPP4B, SERPINB9, RASGEF1B, CKAP4, PCDH9, ENPP2, RBM3, SLC2A13, UBD, FSD1L, AQP9, HYDIN, GCNT2, KIF5C, CSF3R, KCTD14, ANKRD1, ISCA1, CCT6B, EAF2, NSMF, BCL2L14, PLEKHG4B, SH3RF1, IFNA14, PIGL, TM6SF1, CEP15, IGF2BP3, TECPR2, ANKRD9, SLC9B2, EPHA7, SOX5, NRP1, ANGPTL6, UNC13B, SLC16A9, OCLN, CLIC1, RANBP3L, SERPINB10, EPB41L3, RBM43, CFB, RUMY1, VRK1, CDR2, SLC38A5, ARID5B, PLTP, FZD6, TMEM267, CDT1, RDH12, BANK1, FRMD3, ANXA3, DDX43, THBD, SERPING1, TTYH1, ACOT1, ENTHD1, CMPK2, PCDH17, IFNA6, C21orf91, CEP55, CGNL1, CD38, EXOSC9, ANKRD22, KLF4, S100A6, TEX14, RIN2, PLEKHA4, IFIT3, HAPLN3, PDGFRL, MYOF, DUSP16, FAM186B, RPL22L1, KCNMB1, HMGB3, XRN1, MS4A4A, LILRB2, ADGRE1, GFI1, UNC5C, SMARCA1, CEP170B, ARHGEF10, GYPC, ELL2, BTG3, DTX4, FOSL1, RRAS2, EDARADD, CD226, CORO2B, KLRF2, OR52N4, RFC3, SHANK1, CCNA2, PAQR6, CRMP1, ITGB5, ARHGAP23, CXCL9, SLC29A1, IFIT2, NOSTRIN, EHD4, CRIP2, CLEC2B, CAB39L, HECW2, APOBEC3A, TUBB2A, RBMS2, SYNE2, IFI44, CD109, IFNB1, IFIT1, SMAD1, ZBTB43, PRDM1, TIPIN, CCSER2, IFNA2, PTGS2, MAP2K6, ARHGEF38, CHI3L1, ERICH3, CCL3, PGAP1, GDAP1, TCF7, STARD8, HESX1, HYCC1, CALHM6, PSAT1, MYO1D, NFE2L3, MELK, DNAJC6, PPP1R1C, H1-0, BLZF1, CD33, NT5C3A, NEGR1, FXYD6, IFNW1, GTF2IRD1, IFNA4, ODF2L, MUC1, GNRH1, CTTN, TMEM51, TNFSF18, FRMPD2, FEZ1, CCL5, GRAPL, GPRASP3, USP27X, MASTL, IFNL1, MX1, CGREF1, DENND1B, ASAH2B, HK2, PTGER2, HES4, IL1RAP, STOML1
Column: mmc2.xlsx-39_5_CpG-A_VS_37_CpG-A_Down-Table_S1_Comparison_of_pDCs_under_febrile_39_5_C_and_normothermic_37_C_conditions_related_to_Figure_2

Paper: PMC13445209
